Paper: PMC10359044
Source: Rummagene, which extracts columns of genes from supplementary tables. Genes are given as human symbols even where the study used another organism, and not in the table's order.

Column: Table_2.docx-0-CXCL10
Caption: the summed expression of genes that comprise an interferon signature (Catalina et al., 2019; **Supplementary Table 2**)  Click here for additional data file
Genes (191): OAS3 LGMN BRCA2 CCL13 AGT BCL7B TRIM34 ATF3 STAT1 EIF4ENIF1 CASP10 TRIM21 WARS1 LAP3 SAT1 RGS6 EPB41 DSC2 BST2 MX1 CCL7 IFITM3 CXCL9 EIF2AK2 IFI27 IFI16 TAP1 AIM2 TOR1B ISG15 IFIT5 KCNA3 F8 LGALS3BP ADAR WT1 TNFRSF11A DYNLT1 IFITM1 XAF1 EIF2B1 PDGFB JUP PMAIP1 APOBEC3G GCNT1 GBP2 CAD SERPING1 FTL FGF1 ST3GAL5 COL3A1 IKBKG TCN2 KLF6 TGM1 GPR161 IFRD1 SOCS1 MX2 CFB PRKRA LGALS9 GLS ACSL1 EDN1 CASP1 KPNB1 OAS1 NUPR1 DLL1 PTCH1 HSP90AA1 DEFB1 PDGFRL IL6 CASP5 IFITM2 CCL8 TARBP1 PALM2AKAP2 GADD45B UBA7 TFDP2 MAP2K5 GMPR TNFSF10 IRF2 IL15RA CCND2 MSR1 CBR1 KIF20B IFIT1 IFI44 SIT1 APOL3 MGLL STX11 HLA-DOA PATJ GCH1 STAP1 MRPS15 UBE2S NAMPT FAS ATF5 PKD2 CYP2J2 MCL1 MED1 IDO1 USP18 APOBEC3B FLNA H2AC18 LMO2 PML LY6E IL1RN LMNB1 SPIB KRT8 HS6ST1 FOXO1 IFI35 NR3C1 BLVRA TRA2B CXCL11 TNK2 NMI CD2AP TRD ETV4 DUSP5 UBE2L6 SP140 LAMP3 SP110 HBG2 IRF7 GBP1 GUK1 DYSF JAK2 TRIM38 ENPP2 TAP2 SCARB2 TLR3 ECE1 UNC93B1 ZNG1A INPPL1 RTP4 IFI6 SUPT3H IL15 CDKN1A PSMB9 CHKA BAG1 LGALS2 FAF1 TLR7 CTSL CD38 MYD88 SP100 DUSP7 MNDA OAS2 FUT4 CCNA1 CAMK2A TRIM22 RGS1 NUB1 RBCK1 ISG20 PLSCR1 CXCR2 BARD1 NFE2L3 LEPR STAT2 CNTN6 FASLG
